Paper: PMC8752250
Gene lists read by software from the paper's tables and supplementary files (Rummagene). Names were converted to human gene symbols, whatever the organism studied; row order is not kept.

Column: ciab251_suppl_supplementary_files_2.xlsx-Pf3D7_Filtered_2_380-Unnamed_50
Caption: biomarkers identified in the systematic review with respect to the filtering cascade (Figure 3; **Supplementary File 2**)  Click here for additional data file
Genes (1140): AARS1 ABCA10 ABCA13 ABCB1 ABCB10 ABCB6 ABCB7 ABCB8 ABCB9 ABCC1 ABCE1 ABCF3 ABCG2 ABHD13 ABHD5 ABT1 ACACA ACAP3 ACBD5 ACBD6 ACO1 ACP5 ACSF3 ACSL1 ACSL3 ACSL4 ACSL5 ACSL6 ACSS2 ACTG1 ACTL6A ACTR10 ACTR1A ACTR2 ACTR6 ADA ADAMTS16 ADCK1 ADCY10 ADCY3 ADRM1 ADSL ADSS2 AGPAT1 AHCY AHSA1 AIFM3 AIMP1 AK1 AK2 AK6 AKT2 ALAD ALAS2 ALDOC ALG13 ALG14 AMT ANAPC10 ANGEL2 AP1M1 AP1S2 AP1S3 AP2M1 AQP10 AQR ARF1 ARFGAP2 ARPC1B ARV1 ASF1A ASNS ATAT1 ATG3 ATG7 ATP10B ATP11B ATP13A3 ATP23 ATP2A1 ATP2C1 ATP5PO ATP8A1 ATXN3 AURKA AURKC B3GLCT BCAS2 BCS1L BET1 BLM BMS1 BOP1 BRF1 BRSK1 BTF3 BUD13 BUD31 BYSL CAD CALM1 CALU CAMK1 CAMK1D CAMK2B CAMK2G CAMK4 CAP1 CAPN7 CAPZA1 CAPZB CARS1 CASP2 CCDC124 CCNH CCNL2 CCNY CCT2 CCT3 CCT4 CCT5 CCT6A CCT7 CCT8 CD5L CDC27 CDC40 CDC50A CDC50B CDC5L CDIPT CDK11B CDK13 CDK14 CDK6 CDK7 CDKL3 CDS2 CDYL2 CELF2 CELF4 CENPA CEP76 CEPT1 CERS2 CETN2 CETN3 CFAP251 CFAP52 CFAP57 CFL1 CHD1L CHD2 CHKB CHMP1A CHMP2A CHMP5 CHMP6 CIAO1 CIAO2B CIAO3 CIAPIN1 CLK2 CLP1 CLPB CLPP CLPTM1L CLPX CNOT1 CNOT2 CNOT4 CNOT6 CNOT7 COG4 COL6A5 COPB2 COPE COPG1 COQ10B COQ2 COQ3 COQ4 COQ5 COQ8A COX10 COX11 COX15 COX17 COX19 CPOX CPPED1 CPS1 CPSF3 CRIPT CRISPLD1 CRISPLD2 CRNKL1 CS CSE1L CSNK1D CSNK2A1 CSNK2B CTDP1 CTDSPL CTPS1 CTSC CTSD CTSE CTSH CTSK CTSL CTSO CTSS CTSV CTU1 CUL1 CWC15 CWC22 CWC27 CWF19L2 DAAM1 DAPK2 DBR1 DBT DCAF13 DCAKD DCP2 DDI2 DDX1 DDX10 DDX17 DDX18 DDX19A DDX21 DDX23 DDX27 DDX31 DDX39B DDX3X DDX41 DDX42 DDX46 DDX47 DDX49 DDX51 DDX52 DDX54 DDX55 DDX56 DDX6 DDX60 DERA DERL2 DERL3 DGAT1 DGKB DHODH DHPS DHX15 DHX16 DHX33 DHX38 DHX57 DHX8 DIMT1 DIS3 DIS3L2 DKC1 DLAT DLD DMC1 DNAAF1 DNAAF10 DNAAF11 DNAJA1 DNAJA3 DNAJB2 DNAJB4 DNAJC19 DNAL1 DNLZ DNM1L DNPEP DOHH DPAGT1 DPH1 DPH3 DPH5 DPH6 DPH7 DPM1 DPY19L1 DRC3 DRG1 DTD1 DTYMK DUSP12 DUSP7 DUT DYNLL1 DYRK4 DYSF EARS2 EBNA1BP2 ECI2 EDF1 EEF1D EEF1G EEF2 EEFSEC EFTUD2 EHD4 EIF2AK2 EIF2AK3 EIF2AK4 EIF2S1 EIF2S2 EIF2S3 EIF3B EIF3C EIF3D EIF3E EIF3F EIF3G EIF3I EIF3L EIF3M EIF4G1 EIF5 EIF5A ELOF1 ELOVL6 ELP3 EMC1 EMC2 EMC3 EMC4 EMC6 EMC9 EMG1 ENO2 ENTPD1 EPN2 EPRS1 ERAL1 ERCC1 ERCC2 ERCC3 ERCC4 ERCC5 ERH ERO1A ETNK2 EXD3 EXOSC10 EXOSC2 EXOSC3 EXOSC4 EXOSC7 FARS2 FARSA FBL FBXL14 FBXO9 FCF1 FDPS FECH FEN1 FIS1 FKBP5 FNTB FPGS FZR1 G6PD GAPDH GAR1 GARS1 GATB GBF1 GCH1 GCLC GCN1 GCSH GDI2 GFER GFM1 GFM2 GFPT2 GFUS GK GK3 GLO1 GLRX GLRX3 GLRX5 GLTP GLUD2 GMDS GMPS GNL2 GOLGA6L2 GOLT1B GORASP2 GOSR2 GOT2 GPD1L GPI GPR152 GPX4 GRPEL1 GRWD1 GSK3B GSR GSS GSTA3 GTF2H3 GTF2H4 GTPBP10 GTPBP4 H2AX H2AZ1 H2BC1 H2BC13 H3C15 HACD2 HACD3 HAGH HCCS HDAC1 HDAC4 HDAC6 HINT1 HK2 HM13 HMBS HMCN1 HMGB3 HMGB4 HNRNPA2B1 HPRT1 HSBP1 HSD17B8 HSP90AB1 HSP90B1 HSPA1A HSPA4 HSPA5 HSPA6 HSPA9 HSPD1 HTRA1 HUWE1 HYOU1 IARS1 IARS2 IDH2 IGBP1 IGHMBP2 ILKAP IMMP1L IMP3 IMP4 IMPDH1 IP6K3 IPO5 ISCA1 ISCA2 ISCU ISY1 ISYNA1 KARS1 KAT2A KAT7 KCNMA1 KDELR2 KDM5A KIDINS220 KIF11 KIF2C KLF18 KLHDC4 KLHL8 KMT2A KPNA6 KRI1 KRR1 LAP3 LDHC LIAS LIAT1 LIG1 LIPT1 LMF1 LOC100653133 LOC102724159 LRGUK LRRC9 LRTOMT LSG1 LSM1 LSM14B LSM2 LSM3 LSM4 LSM5 LSM6 LSM7 LSM8 LYRM4 MAF1 MAK16 MAP2K3 MAP3K12 MAP3K20 MAP3K21 MAP3K3 MAPK15 MAPK3 MAPRE1 MARS2 MAT2A MBTPS1 MCAT MCM2 MCM3 MCM4 MCM5 MCM6 MCM7 MCM8 MCM9 MED31 MELK MEST METAP1 METAP1D METAP2 MGLL MIPEP MKNK1 MLH1 MNAT1 MND1 MOCS3 MON1A MPC1 MPC2 MPHOSPH10 MPV17 MRE11 MRPL13 MRPL2 MRPL58 MRPS12 MRS2 MSH2 MSH6 MTFMT MTG1 MTIF2 MTRF1L MTRFR MUC19 MYCBP MYEF2 MYH7B MYO10 MYO1C MYO6 MYO9A MYOF MZT1 NAA10 NADSYN1 NAP1L1 NAPB NAPEPLD NAPRT NARS2 NCAPD2 NCBP2 NDC80 NDOR1 NEK1 NEK2 NEK4 NEK9 NFS1 NFU1 NFYB NFYC NIP7 NLE1 NLK NMD3 NME2 NME8 NMT2 NNT NOL10 NOP10 NOP2 NOP56 NOP58 NPC1 NPEPPS NPLOC4 NSD3 NSF NSMAF NTHL1 NUBP1 NUDC NUDCD2 NUDT2 NUP98 NUTF2 NXN OAT OGDHL OGG1 OLA1 ORC2 OSGEP OXA1L OXSM P4HB PABPC1 PABPN1 PANK4 PAPOLG PARK7 PARN PARS2 PCNA PCSK6 PCYT1B PCYT2 PDCD11 PDCD5 PDCL2 PDE12 PDE1A PDE1B PDE8A PDE9A PDF PDHA2 PDHB PDIA3 PDIA4 PDIA6 PDP2 PDSS1 PDXK PDXP PEBP4 PES1 PGA4 PGAM2 PGAM5 PGC PGD PGK1 PGM3 PGS1 PHB1 PHB2 PHF5A PHKG2 PI4KB PIGA PIGB PIGH PIGK PIGL PIGM PIGO PIGQ PIGW PIH1D1 PIK3C3 PIK3R4 PIP5K1B PISD PITRM1 PKM PLA2G15 PLAA PLAT PLCH1 PLRG1 PMM2 PMPCB PMS2 PNCK PNKP PNO1 POFUT2 POLQ POLR1A POLR1B POLR1C POLR2A POLR2B POLR2C POLR2F POLR2G POLR2H POLR2I POLR2J POLR2K POLR2L POLR3B POLR3F POLR3H POP1 POP4 POR POSTN PPA1 PPCDC PPCS PPIA PPIB PPID PPIF PPIG PPIH PPIL1 PPIL2 PPIL3 PPM1A PPM1B PPM1D PPM1G PPM1K PPP1CA PPP1CC PPP1R11 PPP1R7 PPP3CC PPP3R2 PPP4C PPP5C PPP6C PPP6R3 PPTC7 PPWD1 PRDX3 PRDX5 PRDX6 PRELID3B PRKACG PRKAR1A PRKG1 PRKG2 PRMT3 PRMT5 PRMT8 PRP4K PRPF18 PRPF19 PRPF3 PRPF31 PRPF38A PRPF38B PRPF4 PRPF6 PRPF8 PSMC1 PSMC2 PSMC3 PSMC4 PSMC5 PSMC6 PSMD12 PSMD13 PSMD2 PSMD3 PSMD4 PSME3 PSTK PTBP2 PTPA PTRH2 PUM2 PWP1 QRSL1 QTRT1 RAB11A RAB11B RAB18 RAB1A RAB1B RAB2A RAB5A RAB5B RAB5C RAB6A RAB7A RACK1 RAD23B RAD50 RAD51 RAD54L RAN RANBP2 RARS1 RBBP4 RBM19 RBM22 RBM23 RBM25 RBM34 RBM39 RBM42 RBX1 RCL1 REEP2 REEP6 REN RER1 REV3L RFC1 RFC2 RFC3 RFC4 RFC5 RHBDF1 RHBDF2 RIOK1 RIOK2 RNF113A RNF20 RNF5 RNGTT RPA1 RPF1 RPL19 RPL29 RPL3 RPL31 RPL32 RPL34 RPL35 RPL36 RPL36AL RPL37 RPL38 RPL4 RPL5 RPL8 RPLP0 RPP21 RPP25L RPS10 RPS11 RPS12 RPS13 RPS14 RPS15 RPS16 RPS18 RPS19 RPS21 RPS24 RPS26 RPS3A RPS4X RPS9 RPSA RRBP1 RRM2B RRP36 RRP8 RRP9 RRS1 RSPH10B2 RSPH9 RTCB RUVBL1 RUVBL2 SACM1L SAE1 SAR1A SART1 SASS6 SAXO2 SCD5 SCLY SCO1 SCUBE1 SCUBE3 SDAD1 SDHA SDHB SEC11C SEC13 SEC22B SEC24D SEC31A SEC61A1 SEC61B SEC61G SEC62 SEC63 SECISBP2L SEL1L SENP1 SEPSECS SF3A1 SF3A2 SF3A3 SF3B1 SF3B2 SF3B4 SF3B5 SF3B6 SGMS2 SHMT2 SIK2 SIRT5 SIRT6 SLC20A1 SLC25A11 SLC25A3 SLC25A6 SLC26A11 SLC26A8 SLC2A1 SLC2A2 SLC30A2 SLC33A1 SLC35B1 SLC35E1 SLC37A4 SLC38A10 SLC39A1 SLC44A3 SLC67A1 SLC9A6 SLU7 SMARCA5 SMARCD1 SMARCD3 SMC1A SMC2 SMC3 SMC4 SMC5 SMC6 SMYD3 SNAPC4 SND1 SNRNP200 SNRNP40 SNRPA SNRPB2 SNRPC SNRPD1 SNRPD2 SNRPD3 SNRPE SNRPG SNU13 SNW1 SOD2 SORL1 SPCS1 SPCS3 SPO11 SPTLC3 SRCAP SRM SRP19 SRP54 SRPK1 SRPRA SRPRB SRSF1 SRSF12 SSBP1 SSNA1 SSRP1 STIP1 STOML2 STT3A STX10 STX16 STX2 STX5 SUMO3 SUPT16H SUPT4H1 SUPT5H SUPV3L1 SYVN1 TADA2A TAPT1 TARS1 TATDN1 TBL1Y TBL3 TBPL2 TCF25 TCP1 TGFBRAP1 TGS1 THOC2 TIMM10 TIMM17B TIMM22 TIMM44 TIMM50 TIMM8A TIMM9 TKT TMCO1 TMEM147 TMEM167A TMEM234 TMEM87B TNFRSF6B TOP1 TOP2A TP53RK TPI1 TPK1 TPRKB TPT1 TRA2B TRAPPC1 TRAPPC2L TRAPPC3 TRAPPC5 TRAPPC8 TRDMT1 TRIP12 TRIT1 TRMT1 TRMT6 TRMT61A TRNAU1AP TSPYL2 TSR1 TSR3 TSSK1B TTF2 TTLL9 TUBG1 TUFM TVP23B TWNK TXN TXNDC2 TXNDC9 TXNRD2 TYMS TYW1 TYW5 U2AF1 U2AF2 U2SURP UBA1 UBC UBE2D4 UBE2W UBE4B UBQLN1 UCHL3 UCHL5 UFD1 UMPS UNG UPF1 UPF3B URM1 UROD USB1 USP14 USP39 USP5 UTP11 UTP25 VAMP7 VCP VEZF1 VIT VMP1 VPS11 VPS16 VPS18 VPS26A VPS29 VPS33A VPS45 VPS4B VPS51 VPS52 VPS53 WARS1 WARS2 WDR26 WDR3 WDR36 WDR45B WDR46 WDR55 WDR70 WDR82 WDR83 WDTC1 WRAP53 WRAP73 WRN XAB2 XPNPEP1 YARS1 YARS2 YIPF7 YKT6 YME1L1 YRDC YTHDC2 YWHAE YWHAZ ZC3H14 ZDHHC11 ZDHHC15 ZDHHC18 ZDHHC2 ZDHHC20 ZDHHC3 ZDHHC4 ZDHHC9 ZFYVE28 ZNF207 ZNG1A ZRANB2

Column: ciab251_suppl_supplementary_files_2.xlsx-Pf3D7_Filtered_30-Unnamed_50
Caption: biomarkers identified in the systematic review with respect to the filtering cascade (Figure 3; **Supplementary File 2**)  Click here for additional data file
Genes (25): ACTG1 ADA ARFGAP2 CCT8 CDK11B CHKB CPPED1 EIF5A ENO2 ERH FBXL14 GAPDH GLRX GLRX3 GSK3B HPRT1 LDHC MAT2A MCM5 PGK1 PPP1CC TARS1 TXN TYMS UMPS

Column: ciab251_suppl_supplementary_files_2.xlsx-Pf3D7_Systematic_review-Unnamed_50
Caption: biomarkers identified in the systematic review with respect to the filtering cascade (Figure 3; **Supplementary File 2**)  Click here for additional data file
Genes (10): ALDOC CAPN7 GAPDH GLUD2 GPR152 HSPA1A POSTN PRDX3 TOP1 TYMS

Column: ciab251_suppl_supplementary_files_2.xlsx-PvP01_Filtered_1_838-Unnamed_50
Caption: biomarkers identified in the systematic review with respect to the filtering cascade (Figure 3; **Supplementary File 2**)  Click here for additional data file
Genes (1012): AARS1 ABCA13 ABCA3 ABCB10 ABCB11 ABCB6 ABCB7 ABCB9 ABCC1 ABCC2 ABCE1 ABCF3 ABCG1 ABHD13 ABT1 ACACB ACO1 ACP5 ACSF3 ACSL1 ACSL5 ACSS2 ACTB ACTG1 ACTL6A ACTR1A ACTR1B ACTR2 ACTR3 ACTR6 ADA ADCK1 ADCY3 ADGRE2 ADSL ADSS2 AGPAT2 AIFM3 AK1 AK2 AK3 AKT2 ALAD ALG13 ALG14 AMER1 ANAPC11 ANGEL2 AP1M1 AP1S2 AP1S3 AP2M1 AQP10 AQR ARF1 ARFGAP1 ARHGAP30 ARPC1A ARV1 ASF1A ASNS ATG3 ATG7 ATP10D ATP11B ATP13A3 ATP23 ATP2A2 ATP2C1 ATP5PO ATP7A ATP8B2 AURKC BCAS2 BCS1L BET1 BLM BMS1 BOP1 BRF1 BRSK1 BTF3 BUD13 BUD31 BYSL CAD CALML3 CALU CAMK1 CAMK2D CAMK4 CAPZA1 CAPZB CARS1 CCDC124 CCNH CCNL2 CCNY CCT2 CCT3 CCT4 CCT6A CCT7 CCT8 CDC27 CDC40 CDC50A CDC50B CDC5L CDIPT CDK14 CDK7 CDS1 CDYL2 CELF3 CELF6 CEP76 CEPT1 CERS3 CETN2 CETN3 CFAP251 CFAP52 CFAP57 CFL1 CFL2 CHD2 CHKB CHMP1A CHMP2A CHMP5 CHMP6 CIAO1 CIAO2B CIAO3 CIAPIN1 CLK2 CLP1 CLPB CLPP CLPTM1 CLPX CNOT1 CNOT2 CNOT4 CNOT6 CNOT8 COL21A1 COL6A5 COL6A6 COPB2 COPE COPG2 COQ10B COQ2 COQ3 COQ4 COQ5 COQ8A COX10 COX11 COX15 COX19 CPOX CPPED1 CPS1 CPSF3 CPTP CRIPT CRISPLD1 CRNKL1 CSE1L CSNK1D CTDP1 CTPS1 CTSC CTSH CTU1 CUL3 CWC15 CWC22 CWF19L2 CYB5R2 DAAM1 DBR1 DBT DCAF13 DCAKD DCP2 DDI2 DDOST DDX1 DDX10 DDX17 DDX18 DDX19A DDX21 DDX27 DDX31 DDX39B DDX3Y DDX41 DDX42 DDX46 DDX47 DDX49 DDX5 DDX51 DDX52 DDX54 DDX55 DDX56 DDX6 DDX60 DERA DERL2 DGAT1 DGKI DHODH DHX15 DHX16 DHX29 DHX8 DIMT1 DIS3 DIS3L2 DKC1 DLAT DLD DMC1 DNAAF1 DNAAF10 DNAAF11 DNAJA1 DNAJA3 DNAJB4 DNAJC19 DNAL1 DNLZ DNM1L DNPEP DOHH DPAGT1 DPH1 DPH2 DPH5 DPH6 DPH7 DPM1 DPY19L1 DRC3 DRG1 DTD1 DTYMK DUSP12 DUT DYRK2 EARS2 EBNA1BP2 EDF1 EEF1G EEF2 EEFSEC EFTUD2 EHD4 EIF2AK3 EIF2AK4 EIF2B5 EIF2S2 EIF2S3 EIF3B EIF3C EIF3D EIF3E EIF3F EIF3G EIF3I EIF3K EIF3L EIF3M EIF4A1 EIF4G2 EIF4G3 EIF5 EIF5A ELOF1 ELOVL6 ELP3 EMC1 EMC2 EMC3 EMC4 EMC6 EMC8 EMG1 ENO2 EPN2 EPRS1 ERAL1 ERCC1 ERCC2 ERCC3 ERCC4 ERCC5 ERH ERO1B ETNK2 EXOSC1 EXOSC10 EXOSC3 EXOSC4 EXOSC7 FARS2 FBL FBXO9 FCF1 FECH FEN1 FER1L5 FIS1 FNTB FPGS FURIN FZR1 GAR1 GARS1 GATB GBF1 GCH1 GCLC GCN1 GCSH GFER GFM1 GFPT2 GFUS GIPC3 GK GLO1 GLRX5 GLUD2 GMPS GNL2 GOLT1B GORASP2 GPAA1 GPD1L GPI GRPEL1 GRWD1 GSK3B GSS GSTA3 GTF2H3 GTF2H4 GTPBP10 GTPBP4 H2AX H2BC1 H2BC13 H3C15 HACD2 HACD3 HAGH HAT1 HCCS HDAC1 HDAC4 HDAC6 HERC2 HINT1 HIRA HLTF HM13 HMBS HMGB2 HMGB4 HPRT1 HSD17B8 HSP90AB1 HSP90B1 HSPA1A HSPA5 HSPA9 HSPD1 HSPH1 HTRA1 IDH2 IGBP1 IGFN1 IGHMBP2 ILKAP IMMP1L IMP3 IMP4 IP6K3 IRAK1 ISCA1 ISCA2 ISCU ISY1 ISYNA1 KARS1 KAT2A KAT8 KCNF1 KCNMA1 KDELR2 KDM5A KIDINS220 KIF11 KLHDC4 KLHL8 KMT5A KRI1 KRR1 L2HGDH LAP3 LDHC LIAS LIG1 LIPT1 LMF1 LRRC23 LRRC9 LRTOMT LSG1 LSM1 LSM14B LSM3 LSM5 LSM6 LSM8 MAF1 MAGEL2 MAK16 MAP3K11 MAP3K20 MAPK13 MAPK15 MAPRE1 MARS2 MAT2A MBTPS1 MCM2 MCM3 MCM4 MCM5 MCM6 MCM7 MCM9 MCMBP MED31 MED7 METAP1 METAP1D METAP2 MIPEP MLH1 MNAT1 MND1 MOCS3 MON1A MPC1 MPC2 MPHOSPH10 MPV17 MRE11 MRPL13 MRPL27 MRPL58 MRPS12 MRS2 MSH2 MSH6 MT-CO3 MT-CYB MT-ND1 MTFMT MTG1 MTIF2 MTRF1L MTRFR MUS81 MYCBP MYEF2 MYH9 MYO1C MYO6 MYO7B MYOF MZT1 NAA10 NADSYN1 NAP1L1 NAPEPLD NAPRT NARS2 NCAPD2 NDC80 NDOR1 NEK2 NELL2 NFS1 NFU1 NFYB NFYC NIP7 NLE1 NMD3 NME3 NME8 NNT NOL10 NOP10 NOP2 NOP56 NOP58 NPEPPS NPLOC4 NSF NSMAF NTHL1 NUBP1 NUDC NUDCD2 NUP98 NXN OAT OGG1 OLA1 OPA1 ORC2 OSGEP OSGEPL1 OXA1L PABPC1 PABPC4 PABPN1 PANK4 PAPOLG PARN PARS2 PCBD2 PCNA PCYT1B PCYT2 PDCD11 PDCD5 PDCL2 PDE12 PDE1A PDF PDHA2 PDHB PDIA3 PDIA4 PDIA6 PDSS1 PDXP PEBP4 PES1 PFKL PGA4 PGAM2 PGC PGD PGK1 PGM3 PGS1 PHB1 PHB2 PHF5A PI4KB PIGA PIGB PIGH PIGK PIGL PIGM PIGO PIGQ PIGW PIH1D1 PIK3C3 PIK3R4 PIP5K1A PISD PKM PLAA PLCD1 PMM2 PMPCB PMS2 PNCK PNKP PNO1 POLQ POLR1A POLR1B POLR1C POLR2A POLR2B POLR2C POLR2F POLR2G POLR2I POLR2J POLR2K POLR2L POLR3B POLR3F POLR3H POLRMT POP1 POP4 POR PPA1 PPCDC PPCS PPIA PPID PPIG PPIH PPIL1 PPIL3 PPM1B PPM1D PPM1G PPM1K PPM1L PPP1CA PPP1CC PPP1R11 PPP1R37 PPP3CC PPP3R2 PPP4C PPP5C PPP6C PPP6R1 PPTC7 PPWD1 PRDX2 PRDX3 PRDX5 PRDX6 PRELID3B PRKACG PRKG1 PRKG2 PRMT5 PRP4K PRPF18 PRPF19 PRPF3 PRPF31 PRPF38A PRPF38B PRPF4 PRPF40A PRPF6 PRPF8 PRSS12 PSMC1 PSMC2 PSMC3 PSMC4 PSMC5 PSMD1 PSMD12 PSMD13 PSMD2 PSMD3 PSMD4 PSTK PTBP2 PTCHD3 PTPA PUM2 PUM3 PWP1 PWP2 QRICH2 QRSL1 RAB11A RAB11B RAB18 RAB1A RAB2A RAB5A RAB5B RAB6A RAB7A RACK1 RAD50 RAD51 RAD54B RARS1 RBM12B RBM19 RBM22 RBM25 RBM34 RBM39 RBM42 RBX1 RCL1 REEP4 REEP5 REN RER1 REV3L RFC1 RFC2 RFC3 RFC4 RFC5 RHBDF1 RHBDF2 RIOK1 RIOK2 RNF113A RNF130 RNF20 RNF5 RPA1 RPF1 RPL29 RPL3 RPL31 RPL32 RPL34 RPL35 RPL36 RPL36AL RPL37 RPL38 RPL4 RPL8 RPN1 RPP21 RPP25L RPS10 RPS11 RPS12 RPS13 RPS14 RPS15 RPS18 RPS21 RPS24 RPS26 RPS3A RPS4X RPS9 RPSA RRBP1 RRM2B RRP36 RRP8 RRP9 RRS1 RSPH10B RSPH9 RTCB RUVBL1 RUVBL2 SACM1L SAE1 SAP18 SAR1A SART1 SASS6 SAXO2 SCD5 SCO1 SCUBE2 SCUBE3 SDAD1 SDHA SDHB SEC11C SEC13 SEC22B SEC24A SEC24D SEC31B SEC61A1 SEC61G SEC63 SECISBP2L SEL1L2 SEPSECS SF3A1 SF3A2 SF3A3 SF3B1 SF3B3 SF3B5 SF3B6 SGMS2 SHMT2 SIK2 SIRT5 SLC20A2 SLC25A11 SLC25A3 SLC25A6 SLC2A1 SLC2A2 SLC30A2 SLC33A1 SLC35B1 SLC35E1 SLC37A4 SLC38A10 SLC39A1 SLC43A3 SLC67A1 SLC9A2 SLU7 SMARCA1 SMARCA5 SMARCD1 SMC1A SMC2 SMC3 SMC4 SMC5 SMC6 SNAPC3 SND1 SNRNP200 SNRNP40 SNRPA SNRPB2 SNRPC SNRPD1 SNRPD2 SNRPD3 SNRPE SNRPG SNW1 SOD2 SON SORL1 SPCS1 SPCS3 SPO11 SPTLC3 SRCAP SRL SRM SRP14 SRP19 SRP54 SRP68 SRPK1 SRPRA SRPRB SRSF1 SRSF12 SSNA1 SSRP1 ST13 STIP1 STOML2 STT3B STX2 STX3 STX5 STX6 SUMO1 SUPT16H SUPT4H1 SUPT5H SUPV3L1 SYVN1 TADA2A TAPT1 TARS3 TATDN1 TBL3 TCF25 TGS1 THOC2 TIMM10 TIMM17B TIMM22 TIMM44 TIMM50 TIMM9 TINAGL1 TMCO1 TMEM147 TMEM167A TMEM234 TMEM87B TNFRSF6B TNNI3K TOP2A TOP2B TP53RK TPK1 TPT1 TRA2B TRAPPC1 TRAPPC2L TRAPPC4 TRAPPC5 TRAPPC8 TRDMT1 TRIP12 TRMT1 TRMT6 TRMT61A TRNAU1AP TRO TSFM TSR1 TSR3 TSSK1B TUBG1 TUFM TVP23B TWNK TXNDC9 TXNRD2 TYW1 TYW5 U2AF1 U2AF2 U2SURP UBA1 UBA3 UBE2D4 UBE2M UBE2N UBE2W UBE4A UBQLN1 UBR1 UCHL3 UCHL5 UFD1 UMPS UNC45A UPF1 URM1 UROD USB1 USP14 USP36 USP39 USP5 UTP11 UTP15 UTP25 VAMP7 VCP VIT VMP1 VPS11 VPS16 VPS18 VPS26A VPS29 VPS33A VPS45 VPS4B VPS51 VPS52 VPS53 WARS2 WDR12 WDR26 WDR3 WDR36 WDR45B WDR46 WDR55 WDR70 WRAP53 WRAP73 WRN XAB2 XPNPEP1 YARS1 YIF1B YIPF5 YKT6 YME1L1 YRDC YTHDC2 YWHAE ZC3H14 ZDHHC11 ZDHHC15 ZDHHC17 ZDHHC18 ZDHHC2 ZDHHC3 ZDHHC4 ZDHHC7 ZDHHC9 ZFYVE28 ZMIZ2 ZNF207 ZNF710 ZNG1A ZRANB2
